Paper: PMC9283924
Gene lists read by software from the paper's tables and supplementary files (Rummagene). Names were converted to human gene symbols, whatever the organism studied; row order is not kept.

Column: Table_1.Doc-0-Unnamed_0
Caption: normalized with input DNA. The sequences of the primers for ChIP-qPCR are listed in **Supplementary Table S1**  Primer sequences used for ChIP-qPCR  Click here for additional data file
Genes (7): ALB, ELN, IGF1, FGF13, AGT, TGFB3, MYH11
